Paper: PMC11745561
Source: Rummagene, which extracts columns of genes from supplementary tables. Genes are given as human symbols even where the study used another organism, and not in the table's order.

Column: CDTP2025-7551459.nxml-Table_3-Gene_symbol
Genes (8): ACE, CASP3, CXCR4, IGF1, MMP2, PLAU, SERPINE1, STAT1
